Paper: PMC12834705
Source: Rummagene, which extracts columns of genes from supplementary tables. Genes are given as human symbols even where the study used another organism, and not in the table's order.

Column: HSR2-9-e71726-s002.docx-0-Target
Genes (7): CCR4, CCR10, IL4, IL17A, CD8A, SELPLG, CD4
